Paper: PMC7533451
Gene lists read by software from the paper's tables and supplementary files (Rummagene). Names were converted to human gene symbols, whatever the organism studied; row order is not kept.

Column: mmr-22-05-4289.nxml--Gene
Caption: copies per µl using the standard curve. Primer sequences (Macrogen, Inc.) are listed in **Table I**  Primer sequencesCPT1ACPT1BCyt CDIO2FASNMCADMTNR1AMTNR1BPGC1αPRDM16SREBP1cUCP1β-actin
Genes (8): CPT1A CPT1B DIO2 FASN MTNR1A MTNR1B PRDM16 UCP1
